Source: Rummagene, which extracts columns of genes from supplementary tables. Genes are given as human symbols even where the study used another organism, and not in the table's order.

Genes (666): A1BG A2M ABI3BP ABR ABRACL ACAT1 ACE ACTA2 ACTBL2 ACTC1 ACTG1 ACTG2 ACTN1 ACTR3 ADAM8 ADAMDEC1 ADAMTS13 ADAMTS2 ADAMTSL2 ADAMTSL4 ADGRB2 ADGRF5 ADGRG2 ADGRG4 ADIPOQ ADSS2 AFM AGT AHSG AKR1A1 ALCAM ALDOA ALDOC AMBP ANG ANGPTL3 ANKRD26 ANXA1 ANXA3 ANXA6 ANXA7 APOA2 APOB APOD APOE APOF APOH APOM ARFGEF3 ARHGDIB ARHGEF4 ARPC1B ARRB1 ASGR2 ATF6B ATM ATOX1 ATRN AZGP1 B2M B3GNT2 BAZ1B BCHE BIN2 BLOC1S5 BLVRB BOC BPGM BRCA2 BST1 BTAF1 BTD C1QA C1QB C1QC C1R C1RL C1S C2 C3 C4A C4B C4BPA C4BPB C5 C6 C7 C8A C8B C8G C9 CACNA1H CACNA2D1 CADM1 CALR CAMK2G CAMP CAP1 CAPZA1 CAPZB CAST CAT CBX1 CBY3 CCL14 CCL16 CCL21 CCL5 CCN2 CCN5 CD14 CD163 CD248 CD300A CD40LG CD44 CD59 CD5L CD93 CDC42 CDH2 CEACAM1 CETP CFAP43 CFB CFD CFH CFHR1 CFHR2 CFHR3 CFHR4 CFHR5 CFI CFL1 CFP CGNL1 CHCHD2 CHGA CHGB CHL1 CILP CLC CLEC1B CLEC3B CLIC1 CLIP1 CLU CMA1 CNDP1 CNN2 CNST CNTFR CNTN5 COL18A1 COL1A1 COL3A1 COL6A1 COL6A3 COL6A6 COLEC11 COMP COQ4 CORO1A CORO1C COTL1 COX6B1 CP CPA3 CPB2 CPLANE1 CPN1 CPN2 CR2 CRELD1 CRHBP CRISP3 CRTAC1 CSRP1 CST3 CST6 CSTB CTNNA3 CTSG CTSL CTSS CTTN DACT3 DAG1 DBH DBNL DCAF17 DDIAS DDX21 DEFA1 DGKD DMTN DNAH3 DNER DNM1L DPEP2 DSC1 DSC3 DST DSTN DUSP3 DYNC1H1 ECM1 EFEMP1 EFHB EFHD2 EGFR EHD1 EHD3 EIF1B EIF5A2 ELAPOR2 EN2 ENO1 ENPP2 EPB42 F10 F11 F12 F13A1 F13B F2 F5 F7 F9 FABP5 FAM180A FAM20C FBLN1 FBN3 FBXW11 FCGBP FCGR2A FCGR3A FCGR3B FCN2 FCN3 FERMT3 FETUB FGA FGB FGFR1 FGG FGL2 FHL1 FKBP1A FKBP2 FLNA FLNC FLRT3 FLT4 FMN1 FN1 FOLR2 FRAS1 FRMD4B FSTL3 FUCA2 GAPDH GC GDI1 GDI2 GGNBP2 GIP GLIPR2 GMFG GNPTG GOLGB1 GP1BA GP1BB GP5 GP6 GPI GPLD1 GPR179 GPX3 GRAMD2A GRN GSN GSR GSTO1 GSTP1 GZMH H6PD HABP2 HAGH HBA1 HBB HBD HBE1 HDGF HEATR5B HECTD1 HECTD4 HECW1 HELZ2 HFE HGFAC HINT1 HIRA HLA-A HLA-B HLA-C HLA-G HMCN2 HMGB1 HMGB2 HNRNPA2B1 HNRNPA3 HNRNPAB HP HPCAL1 HPR HPRT1 HPX HRG HSP90B1 HSPA8 HSPG2 HTT HYOU1 ICAM1 ICAM2 IDH2 IGF1 IGF2 IGFALS IGFBP1 IGFBP2 IGFBP3 IGFBP4 IGFBP5 IGFBP6 IGFBP7 IGLL5 IL1RAP ILK INF2 INHBC INPP5B INSR INTS3 ISLR ITGA2B ITGA5 ITIH1 ITIH2 ITIH3 ITIH4 JADE1 JCHAIN KBTBD3 KCNH7 KIF26A KIF26B KLHL4 KLKB1 KNG1 KRT34 L3MBTL1 LAMA5 LASP1 LBP LCAT LCN2 LCP1 LDHA LDHB LDHC LGALS1 LGALS3BP LILRA3 LILRB5 LIMS1 LINGO4 LMAN2 LPA LPP LRG1 LRP1 LRP1B LRRC41 LRRFIP1 LSAMP LTA4H LTBP1 LTBP2 LUM LYNX1 LYVE1 LYZ MAN1A1 MANF MAP3K11 MAP3K9 MARCO MASP1 MASP2 MBL2 MCAM MDH1 MDN1 MED12L MEGF9 MEPCE MESD MGLL MICAL3 MIF MINPP1 MMP2 MMP8 MMP9 MMRN2 MNDA MRS2 MSN MST1 MTOR MTPN MUC16 MYH9 MYL6 MYL6B MYO18B MYOM1 NAV1 NCAM1 NCF2 NCOA1 NEGR1 NEIL1 NEXN NFKBIZ NHERF1 NIPBL NLGN1 NLRC5 NME1 NME2 NOTCH1 NOTCH2 NOTCH3 NOTCH4 NPC2 NPPB NRAP OIT3 ORM1 ORM2 OXT PAPLN PAPSS1 PARK7 PCBP1 PCBP2 PCIF1 PCOLCE PCSK9 PCYOX1 PDIA3 PDLIM1 PDLIM5 PEAR1 PEBP1 PELP1 PEPD PF4 PF4V1 PFN1 PGAM1 PGD PGK1 PGLS PGLYRP1 PGLYRP2 PHF1 PHPT1 PI16 PI3 PIK3IP1 PIN1 PKM PLA2G7 PLEK PLG PLS3 PLXNB2 PNP PODXL PON1 POSTN POTEE PPBP PPIA PRDX2 PRDX5 PRDX6 PRG4 PRKCSH PRMT2IP PROC PROCR PROS1 PROZ PRR14L PRR33 PRSS55 PSAP PSMD9 PSME1 PTGES3 PTPN6 PTPRG PTPRM PZP QRSL1 QSOX1 RAC1 RAC2 RAN RARRES2 RBP4 RETN RGMA RHOA RHOC RNASE1 RNASE2 RNASE4 RNASE6 RNASET2 RNF208 RNGTT RNH1 RNPEP ROBO4 RPS6KA3 RPS6KA6 RTN4RL2 RYR3 S100A11 S100A6 S100A7 S100A8 SAA2-SAA4 SCAND3 SELENOP SELL SEMA4D SERPINA1 SERPINA10 SERPINA3 SERPINA4 SERPINA6 SERPINC1 SERPIND1 SERPINF1 SERPINF2 SERPING1 SETBP1 SETD4 SH3BGRL2 SH3BGRL3 SHBG SHROOM4 SIRPA SIRPB1 SLC15A2 SLMAP SLPI SLURP1 SOD1 SOD3 SORBS2 SPARC SPARCL1 SPINK5 SPOCK3 SPP2 SPTA1 SPTBN1 SRGN SRI SRP9 SRSF1 SSC5D SSH1 ST13 ST6GAL1 STC2 STIP1 STX7 STXBP2 SYMPK TAGLN2 TAGLN3 TALDO1 TBCA TBCB TCP1 TENM4 TF TFF3 TFRC TGFB1 TGFBI THBS1 THBS4 THRA TIAM1 TIMP1 TIMP2 TLN1 TLN2 TMPO TMPRSS6 TNC TNRC18 TNXB TPI1 TPM4 TREML1 TRIM37 TRIM56 TSGA10IP TTN TTR TUBA1B TUBA4A TWF2 TXN TXNDC17 UBE2I UBE4B UBR2 UBR3 UROD USP5 VAPA VASN VASP VCAM1 VCL VNN1 VPS13A VPS13D VTN VWF WDR64 WDR91 YWHAB YWHAE YWHAG YWHAH YWHAQ YWHAZ ZNF324 ZNF385D ZNF407 ZYX ZZEF1
Column: 40364_2017_110_MOESM2_ESM.xlsx-LCMSMS-Gene_Name
Caption: using the Computational Protein Analysis System from X!Tandem. Search results were analyzed by PeptideProphet [**2**]  Measured Protein Levels Across LC-MS/MS, Olink, and Myriad-RBM platforms. (XLSX 98 kb)

Genes (98): AFP AKR1B1 ANG ANXA1 AREG BCL2L2 BTC CCL2 CCL21 CCL23 CCL24 CEACAM5 CHI3L1 CLEC3B COL18A1 COL4A4 CTSD CXCL10 CXCL11 CXCL12 CXCL13 CXCL9 EGF EGFR ENG ENO2 EPCAM ERBB2 ERBB3 EREG EZR FABP1 FABP4 FBLN1 FGF1 FLT1 FLT4 FN1 GCLM GLO1 GPI GSN GSTM1 HBEGF HGF HPN IGFBP1 IGFBP2 IGFBP3 IGFBP4 IGFBP5 IGFBP6 IL2RA IL6 IL6ST KDR KLK5 KLK7 LCN2 LEP LGALS3 MET MICA MIF MMP2 MSLN MST1 MUC1 MUC16 NME2 NRP1 PDGFB PGF PLAT PLAUR PRAP1 PRDX4 PRSS8 PSAT1 S100A4 S100A6 SERPINB3 SERPINB5 SPP1 ST6GALNAC6 TEK TG TGFA TGFB1 TNC TNFRSF11B TNFRSF1A TNFSF13B VEGFA VEGFB VEGFC VEGFD WFDC2
Column: 40364_2017_110_MOESM2_ESM.xlsx-Myriad-RBM-Gene_Name

Genes (91): ACP5 ADM AREG BSG BTC CA9 CASP3 CCL19 CCL2 CCL21 CCL24 CD40LG CD69 CEACAM5 CSF1 CSF2 CSTB CTSD CXCL10 CXCL11 CXCL13 CXCL5 CXCL8 CXCL9 EGF EGFR EPCAM EPO ERBB2 ERBB3 ERBB4 EREG ESR1 F3 FABP4 FAS FASLG FLT3LG FOLR1 FST GDF15 GH1 HBEGF HGF IFNG IL12B IL17RB IL1RN IL2 IL2RA IL4 IL6 IL6R IL7 KDR KITLG KLK11 KLK3 KLK6 LGALS3 MDK MET MIA MICA MMP3 MPO MUC16 MYD88 PDGFB PECAM1 PGF PLAUR PRL PRSS8 REG4 SELE TEK TGFA TGFB1 THPO TNF TNFRSF11B TNFRSF1A TNFRSF1B TNFRSF4 TNFSF13B TNFSF14 TNFSF8 VEGFA VEGFD WFDC2
Column: 40364_2017_110_MOESM2_ESM.xlsx-Olink-Gene_Name

Genes (149): ACP5 ADM AFP AKR1B1 ANG ANXA1 AREG BCL2L2 BSG BTC CA9 CASP3 CCL19 CCL2 CCL21 CCL23 CCL24 CD40LG CD69 CEACAM5 CHI3L1 CLEC3B COL18A1 COL4A4 CSF1 CSF2 CSTB CTSD CXCL10 CXCL11 CXCL12 CXCL13 CXCL5 CXCL8 CXCL9 EGF EGFR ENG ENO2 EPCAM EPO ERBB2 ERBB3 ERBB4 EREG ESR1 EZR F3 FABP1 FABP4 FAS FASLG FBLN1 FGF1 FLT1 FLT3LG FLT4 FN1 FOLR1 FST GCLM GDF15 GH1 GLO1 GPI GSN GSTM1 HBEGF HGF HPN IFNG IGFBP1 IGFBP2 IGFBP3 IGFBP4 IGFBP5 IGFBP6 IL12B IL17RB IL1RN IL2 IL2RA IL4 IL6 IL6R IL6ST IL7 KDR KITLG KLK11 KLK3 KLK5 KLK6 KLK7 LCN2 LEP LGALS3 MDK MET MIA MICA MIF MMP2 MMP3 MPO MSLN MST1 MUC1 MUC16 MYD88 NME2 NRP1 PDGFB PECAM1 PGF PLAT PLAUR PRAP1 PRDX4 PRL PRSS8 PSAT1 REG4 S100A4 S100A6 SELE SERPINB3 SERPINB5 SPP1 ST6GALNAC6 TEK TG TGFA TGFB1 THPO TNC TNF TNFRSF11B TNFRSF1A TNFRSF1B TNFRSF4 TNFSF13B TNFSF14 TNFSF8 VEGFA VEGFB VEGFC VEGFD WFDC2
Column: 40364_2017_110_MOESM1_ESM.docx-1-Gene_Symbol
Caption: Control samples. Nine of the **1**  Subject characteristics of blood plasma samples from the Northern California site of the Breast Cancer Family Registry. Table S2 Targeted proteins in the antibody-based proteomics platforms. (DOCX 25 kb)

Paper: PMC5645980
